Source: Rummagene, which extracts columns of genes from supplementary tables. Genes are given as human symbols even where the study used another organism, and not in the table's order.

Genes (10): ATG7, BECN1, ZBTB1, HAP1, ATG5, ASNS, GAPDH, GLS, GATA3, OPRM1
Column: CTM2-11-e507-s003.xlsx-Table_S5Primers_and_Oligo_seq-Table_S5_Primers_and_oligo_sequence_used_in_this_study
Caption: their association with ALL treatment outcomes in the Han Chinese population (Figure 1A, Table **S1**)  Supporting Information  Click here for additional data file

Paper: PMC8382977
